Source: Rummagene, which extracts columns of genes from supplementary tables. Genes are given as human symbols even where the study used another organism, and not in the table's order.

Genes (106): ALOX5AP, AOAH, ASPM, BATF3, CCL3, CCL4, CCL4L2, CCL5, CD3D, CD3G, CD52, CD7, CDK1, CENPF, CLEC2D, CST7, CXCR6, DCTPP1, DTL, FABP5, FCER1G, FXYD2, GINS2, GOLGA8A, GZMK, H1-2, H1-3, H1-5, H3C2, H3C4, H4C3, HCST, HLA-DPA1, HLA-DPB1, HLA-DQA1, HLA-DRA, HLA-DRB1, HPGD, HSP90AB1, HSPD1, HSPE1, IL32, ITM2C, KIF2C, KLF2, KLRB1, LTA, LTB, MACF1, MAL, MCM2, MCM3, MCM4, MCM5, MCM6, MCM7, MKI67, MPC2, MSH6, MT-ATP6, MT-ATP8, MT-CO1, MT-CO2, MT-CO3, MT-CYB, MT-ND1, MT-ND2, MT-ND3, MT-ND4, MT-ND4L, MT-ND5, NASP, NCOR2, NKG7, NKTR, NME2, NUSAP1, PPP1R10, PPP1R14B, PPP1R15A, PRDX1, PRF1, PYHIN1, RIOX2, RPS17, RRM2, RTKN2, SAT1, SDF2L1, SLAMF1, SLBP, SRSF7, STING1, STMN1, TIMP1, TNFSF8, TOP2A, TRAT1, TUBA1B, TUBB, TUBB4B, TYROBP, UBE2C, UNG, VIM, XCL1
Column: 43018_2025_940_MOESM6_ESM.xlsx-Sheet1-Unnamed_7

Genes (1240): AAK1, ABHD3, ABI3, ACAP2, ACTG1, ADGRG5, ADH5, ADK, ADSL, AFAP1L2, AFG2A, AGO3, AGTPBP1, AHCY, AHNAK, AIF1, AK4, AKNA, ALDOC, ALYREF, AMBRA1, ANKIB1, ANKRD13C, ANKRD17, ANKRD39, ANKRD44, ANO6, ANP32B, ANP32E, ANTXR2, ANXA5, AOAH, AP2S1, AP3B1, APBB1IP, APBB2, APOBEC3C, ARAP2, ARB2A, ARF3, ARFGEF1, ARHGAP10, ARHGAP15, ARHGAP26, ARHGEF3, ARID1B, ARID2, ARID3B, ARIH1, ARL15, ARL2, ARL4C, ARL5A, ARL6IP1, ARL6IP4, ARL6IP5, ARLN, ARMC8, ARPC1B, ARPC3, ARPC4, ARPC5, ARRB1, ASAP1, ASB2, ASCC2, ASCC3, ASH1L, ATE1, ATF6, ATP10A, ATP11B, ATP5F1C, ATP5F1D, ATP5F1E, ATP5IF1, ATP5MC2, ATP5MC3, ATP5ME, ATP5MF, ATP5MG, ATP5PO, ATP6V0C, ATP8B4, ATXN1, ATXN10, ATXN2L, AURKAIP1, B2M, BABAM2, BACC1, BANF1, BATF3, BAX, BCAP29, BCAS3, BCL2, BCL2L1, BCL7C, BCLAF1, BIN2, BIRC6, BLOC1S1, BLOC1S6, BNIP3, BNIP3L, BOD1L1, BOLA2, BOLA3, BRAF, BRI3BP, BTBD9, BTF3, BZW1, C18orf32, C1QBP, CAB39, CACYBP, CALHM6, CALM1, CALM2, CALM3, CALR, CAMK1, CAMK2D, CAPG, CARD11, CASK, CBLB, CCDC18, CCDC25, CCDC50, CCDC88C, CCDC91, CCL3, CCL3L1, CCL4, CCL4L2, CCL5, CCM2, CCNB2, CCND2, CCND3, CCNH, CCNY, CCSER2, CCT5, CCT7, CD2, CD244, CD247, CD3E, CD44, CD48, CD52, CD58, CD59, CD69, CD7, CD82, CD96, CDC26, CDC42SE2, CDK17, CDK19, CDK2AP2, CDK6, CDKAL1, CDKN1A, CDKN2A, CDKN2D, CDR2, CDYL, CEBPB, CEBPD, CELF2, CENPP, CEP85L, CERS6, CFAP298, CHCHD1, CHCHD10, CHCHD2, CHCHD3, CHD4, CHMP4A, CHST11, CHURC1, CISH, CKLF, CKS1B, CKS2, CLASP1, CLASP2, CLIC1, CLSPN, CMC2, CMIP, CMTM3, CNPY2, COA6, COA8, COMMD10, COMMD3, COMMD7, COP1, COPS5, CORO1A, COX14, COX16, COX4I1, COX6A1, COX8A, CPT1A, CREG1, CRIM1, CRIP1, CRTC3, CSF2, CSGALNACT2, CSK, CSNK1A1, CSNK2A2, CSNK2B, CTDNEP1, CTSD, CTSW, CUL1, CUL3, CUX1, CXCR3, CXCR4, CXCR6, CYB561D2, CYBA, CYFIP2, CYP1B1, CYRIB, CYTH1, DAD1, DAPK2, DARS1, DCP2, DCTPP1, DDIT4, DDT, DDX17, DDX39B, DDX3Y, DDX46, DDX5, DEGS1, DEK, DENND1B, DENND4C, DHFR, DHPS, DHRSX, DLG1, DNAJB1, DNAJB11, DNAJC1, DNAJC15, DOCK10, DOCK11, DOCK2, DOCK5, DOCK8, DPF3, DPYD, DUT, DYM, DYRK1A, EBP, ECPAS, EDF1, EEF1A1, EEF1B2, EEF1D, EEF1E1, EEF1G, EEF2, EHMT1, EID1, EIF1, EIF1AY, EIF3A, EIF3D, EIF3E, EIF3F, EIF3K, EIF4A1, EIF4B, EIF4G3, EIF4H, EIF5A, EIF6, ELF1, ELF2, ELMO1, ELOVL6, EML4, EMP3, ENO1, ENTPD1, ENY2, EPC1, EPRS1, EPS15, ERBIN, ERMP1, ERO1A, ERP29, ETFB, EVI2A, EXOC2, EXOC4, EXOSC3, EXT1, F2R, FABP5, FAF1, FAM13B, FAM162A, FAM3C, FARS2, FAU, FBL, FBXL17, FBXL5, FBXO11, FBXW11, FBXW7, FCER1G, FCGR3A, FCHSD2, FDFT1, FEN1, FGD3, FGR, FIBP, FKBP11, FKBP1A, FKBP3, FLI1, FNBP1, FNDC3A, FNDC3B, FNIP1, FOXN3, FRMD4B, FRYL, FTH1, FTL, FUCA1, FXYD5, FYB1, FYN, G3BP1, GABARAP, GADD45GIP1, GAPDH, GATAD2A, GATAD2B, GBF1, GBP5, GCHFR, GIMAP1, GIMAP7, GLRX, GLRX5, GMDS, GNAQ, GNAS, GNG10, GNG2, GNG5, GNLY, GPAT3, GPATCH8, GPCPD1, GPI, GPR68, GRAMD1B, GRAP2, GSK3B, GSTO1, GTF2A2, GTF3C6, GUK1, GYG1, GZMA, GZMB, GZMH, GZMK, GZMM, H1-10, H1-2, H1-3, H1-4, H1-5, H2AC11, H2AC12, H2AC16, H2AC20, H2AC6, H2AJ, H2AX, H2AZ1, H2AZ2, H2BC9, H3-3A, H3-3B, H3C2, H3C4, H3C7, H3C8, H4C3, HAVCR2, HCST, HDAC9, HECTD1, HECTD4, HELLS, HERC1, HERC4, HIGD1A, HIGD2A, HINT2, HIPK2, HIVEP2, HLA-B, HLA-C, HLA-DMA, HLA-DPA1, HLA-DPB1, HLA-DQA1, HLA-DQA2, HLA-DQB1, HLA-DRA, HLA-DRB1, HLA-DRB5, HMGA1, HMGB1, HMGB2, HMGN2, HMMR, HNRNPA1, HNRNPA3, HNRNPAB, HNRNPC, HNRNPH1, HNRNPH3, HNRNPL, HNRNPU, HNRNPUL2, HOXB2, HPGD, HSH2D, HSP90AA1, HSP90AB1, HSPA1A, HSPA8, HSPD1, HSPE1, HSPH1, HTATSF1, ICAM1, ID2, IDS, IER3IP1, IFI30, IKZF1, IKZF3, IL12RB2, IL16, IL17RA, IL18R1, IL2RA, IL2RG, IL32, IMPDH2, INPP4A, INPP5D, IQGAP2, ISG15, ISY1, ITCH, ITFG1, ITGA1, ITGA4, ITGAL, ITGB7, ITK, ITPR2, ITSN2, JAK1, JARID2, JMJD1C, JPT1, JTB, JUN, JUND, KANSL1, KARS1, KAT2B, KAT6B, KCNQ5, KDELR2, KDM6A, KHSRP, KIAA0319L, KIF20B, KIF2C, KLF12, KLHL2, KLHL5, KLRB1, KLRD1, KMT2A, KMT2C, KRTCAP2, LARP4B, LARS1, LBR, LCORL, LCP2, LDHA, LDHB, LEPROT, LIM2, LIMD2, LITAF, LMAN1, LPAR6, LPP, LPXN, LRBA, LRCH1, LRP8, LSM12, LSM3, LSM4, LSM5, LSM7, LSP1, LST1, LTA, LTB, LYAR, LYN, M6PR, MACROH2A1, MAD2L1, MAL, MAN1A1, MAN1A2, MANF, MAP2K1, MAP2K2, MAP2K4, MAP3K5, MAP3K8, MAP4, MAP4K4, MAPK1, MAPKAP1, MARK3, MAZ, MBD2, MBD5, MBNL1, MBP, MCM4, MCPH1, MCTP2, MDFIC, MDH1, MED13L, MED15, MED4, MEF2A, MELK, MESD, MFHAS1, MICOS10, MICU2, MIF, MKLN1, MKNK2, MLEC, MLLT10, MLLT3, MNAT1, MON2, MORF4L1, MPC2, MRPL11, MRPL12, MRPL38, MRPL54, MRPS17, MRPS24, MRPS34, MRPS6, MRTFA, MSRA, MT-ATP6, MT-ATP8, MT-CO2, MT-CO3, MT-CYB, MT-ND1, MT-ND2, MT-ND3, MT-ND4, MT-ND4L, MT-ND5, MT-ND6, MT1E, MT1X, MT2A, MTDH, MTFP1, MTPN, MTX1, MYCBP, MYO1F, MYO5A, MYO9B, MZT2A, MZT2B, N4BP1, NAA10, NACA, NAP1L1, NASP, NBEAL1, NBN, NCALD, NCAM1, NCOA1, NCOA2, NCR1, NDUFA11, NDUFA12, NDUFA13, NDUFA3, NDUFA7, NDUFA9, NDUFAB1, NDUFB1, NDUFB8, NDUFC2, NDUFS5, NDUFV2, NEDD8, NEDD9, NEK7, NFAT5, NFATC2, NFATC3, NFE2L2, NFKBIA, NIN, NIPBL, NKTR, NLRC3, NME1, NME2, NONO, NOP58, NPM1, NR3C1, NSMCE2, NT5C2, NUCB2, NUDT1, NUP153, NUP62, NUSAP1, OAZ1, OOEP, OPTN, ORAI2, OSBPL3, OSTC, OSTF1, OXNAD1, P4HA1, P4HA2, P4HB, PA2G4, PABPC1, PABPN1, PACS1, PACSIN2, PAGR1, PAICS, PAM, PAN3, PAPOLA, PARK7, PARP1, PARP8, PBRM1, PCBD1, PCBD2, PCBP1, PCED1B, PCLAF, PCNA, PCNX1, PDAP1, PDCD5, PDCD6, PDE3B, PDE4B, PDE7A, PDIA6, PDS5A, PFDN5, PFKP, PFN1, PGAM1, PGK1, PHACTR4, PHB1, PHC3, PHF21A, PHTF1, PHTF2, PI4KA, PIAS1, PIBF1, PICALM, PIH1D1, PIK3AP1, PIK3CD, PIK3R5, PIP4K2A, PITPNC1, PKM, PLAAT3, PLCG2, PLCL2, PLD3, PLEKHF1, PLIN2, PNISR, PNN, POLD4, POLR2H, POLR2J3, PPA1, PPDPF, PPIA, PPIB, PPM1G, PPP1CB, PPP1CC, PPP1R14B, PPP1R15A, PPP1R16B, PPP1R18, PPP3CA, PPP3CB, PPP3CC, PPP6R1, PPP6R2, PPP6R3, PRC1, PRDX1, PRDX2, PRDX4, PRDX5, PRELID1, PREX1, PRIM2, PRKCA, PRKCB, PRKCH, PRKCQ, PRKD2, PRKDC, PRKRIP1, PRKX, PRPF3, PRR13, PRRC2B, PSMA1, PSMA2, PSMA3, PSMA4, PSMA5, PSMA6, PSMB1, PSMB10, PSMB4, PSMB6, PSMB8, PSMC1, PSMC5, PSMD13, PSMD7, PSMD8, PSMD9, PSME1, PTGDR, PTGES3, PTK2B, PTMA, PTP4A2, PTPN22, PTPN4, PTPN9, PTPRA, PTPRC, PTPRJ, PTTG1, PUM2, PYHIN1, R3HDM1, R3HDM2, RAB5C, RAB5IF, RAB7A, RAB8B, RABAC1, RABGAP1L, RACK1, RAD50, RALBP1, RALGAPA2, RALY, RAN, RANBP1, RANBP9, RAP1A, RAP1GDS1, RAPGEF1, RAPGEF6, RASA1, RASA2, RASGRP1, RB1, RBL1, RBL2, RBM25, RBM27, RBM3, RBM39, RBM6, RBMS1, RC3H1, RCBTB2, REEP5, RELB, REPS1, RERE, REV3L, REXO2, RFTN1, RGS1, RHOC, RHOH, RIN3, RIOX2, RNASEH1, RNASEH2C, RNASEK, RNF145, RNF157, RNF34, RNF38, RNF44, RNF7, RNGTT, ROMO1, RORA, RPA3, RPL10, RPL10A, RPL11, RPL12, RPL13, RPL13A, RPL14, RPL15, RPL17, RPL18, RPL18A, RPL19, RPL21, RPL22, RPL22L1, RPL23, RPL23A, RPL24, RPL26, RPL27, RPL27A, RPL28, RPL29, RPL3, RPL30, RPL31, RPL32, RPL35, RPL35A, RPL36, RPL36A, RPL37, RPL37A, RPL38, RPL39, RPL4, RPL41, RPL5, RPL6, RPL7, RPL7A, RPL8, RPL9, RPLP0, RPLP1, RPP21, RPS10, RPS11, RPS12, RPS13, RPS14, RPS15, RPS15A, RPS16, RPS17, RPS18, RPS2, RPS20, RPS21, RPS23, RPS24, RPS25, RPS26, RPS27A, RPS27L, RPS28, RPS29, RPS3, RPS3A, RPS4X, RPS4Y1, RPS5, RPS6, RPS6KA5, RPS7, RPS8, RPS9, RPSA, RRAS2, RSL24D1, RSU1, RUNX1, S100A4, SAMD1, SAMD3, SAMHD1, SAMSN1, SAP30, SARNP, SAT1, SCAMP3, SCAPER, SCFD1, SCLT1, SDHA, SDHD, SEC11A, SEC61B, SEC61G, SEL1L3, SELENOH, SELENOS, SENP5, SENP6, SEPTIN1, SERBP1, SERP1, SERPINB1, SETBP1, SETD2, SETD5, SF3B4, SFMBT2, SH2D1A, SH2D3C, SH3BGRL3, SH3KBP1, SHOC2, SIK3, SINHCAF, SIPA1L1, SIVA1, SKAP1, SLAMF1, SLAMF7, SLC16A3, SLC5A3, SLC75A1, SLFN12L, SLK, SLMAP, SMAD3, SMARCC2, SMARCE1, SMC2, SMG6, SMIM26, SMIM7, SMS, SMYD3, SNRNP25, SNRPB, SNRPD3, SNRPE, SNRPF, SNTB1, SNU13, SNX10, SNX4, SOCS1, SOD1, SOS1, SP100, SP3, SPATS2L, SPCS2, SPCS3, SPIDR, SPN, SPPL3, SPTLC2, SPTSSA, SQSTM1, SREBF2, SRI, SRPK2, SRRM2, SRSF1, SRSF3, SRSF7, SRSF9, SSB, SSBP2, SSH2, SSR3, STAG1, STAG2, STAT4, STAU2, STIM1, STING1, STK10, STK17A, STK17B, STK39, STX16, STX8, SUB1, SUCLG2, SUMO1, SUMO2, SUN2, SUPT4H1, SUPT5H, SUSD1, SUSD6, SYNE1, SYNE2, SYNRG, SYTL2, TAB2, TAC1, TAF10, TAF1D, TAF9, TANK, TAOK3, TARS1, TASOR2, TBC1D22A, TBC1D5, TBL1X, TBL1XR1, TBXAS1, TC2N, TCEA1, TCF12, TECR, TENT2, TESC, TEX30, TGFB1, TGFBR1, TGFBR2, TGFBR3, THOC3, TIAM1, TIMM13, TK1, TKT, TLK1, TMBIM4, TMBIM6, TMC8, TMEM131, TMEM131L, TMEM141, TMEM14B, TMEM205, TMEM256, TMEM59, TMSB10, TMSB4X, TNF, TNFAIP8, TNFRSF18, TNFRSF1B, TNFSF10, TNFSF14, TNIK, TNKS, TNRC6A, TNRC6B, TOMM20, TOMM5, TOMM6, TOX, TOX2, TPI1, TPST2, TPT1, TRADD, TRAF3, TRAPPC1, TRAPPC10, TRAPPC5, TRIM59, TRIO, TRPC4AP, TRPM7, TSEN54, TSNAX, TSPAN5, TSTD1, TTC17, TTC39C, TUBB4B, TUFM, TWF2, TXK, TXN, TXN2, TXNDC12, TXNDC17, TXNIP, TXNRD1, TYMS, TYROBP, UBA52, UBAC2, UBASH3B, UBB, UBC, UBE2F, UBE2L3, UBE2M, UBE2S, UBE2V1, UBE3C, UBXN4, UCP2, UIMC1, UQCR11, UQCRH, USP15, USP25, USP3, USP34, USP47, UTRN, UTS2, UVRAG, VAMP2, VASP, VDAC1, VDAC2, VDAC3, VIM, VKORC1, VOPP1, VPS13B, VTI1A, WDFY2, WDR54, WDR7, WDR70, WDR83OS, WIPF1, WWOX, WWP2, XAF1, XBP1, XCL1, XCL2, XRCC5, XYLT1, YBX1, YBX3, YES1, ZCCHC7, ZCRB1, ZDHHC14, ZDHHC20, ZEB1, ZFAND3, ZFAND6, ZFP91, ZFR, ZMYND11, ZNF148, ZNF407, ZNF511, ZNF609, ZNF644, ZNF652, ZNF706, ZNF721, ZRSR2, ZYX
Column: 43018_2025_940_MOESM6_ESM.xlsx-Sheet1-Unnamed_10

Paper: PMC12122374
